Paper: PMC10987430
Gene lists read by software from the paper's tables and supplementary files (Rummagene). Names were converted to human gene symbols, whatever the organism studied; row order is not kept.

Column: 13770_2023_Article_600.nxml-Table_1-Soluble_mediators
Genes (21): CXCL8 CCL8 CCL2 IL11 CXCL13 CXCL6 CCL11 CXCL2 CXCL5 CXCL14 IL7 CCL13 CXCL3 CXCL12 CCL21 IL34 CCL19 CXCL1 IL6 CCL7 CXCL10
